Paper: PMC10011140
Gene lists read by software from the paper's tables and supplementary files (Rummagene). Names were converted to human gene symbols, whatever the organism studied; row order is not kept.

Column: 41588_2023_Article_1300.nxml--Gene
Caption: a GWAS SNP compared with non-primary eQTLs (Fisher’s exact test, P = 7.4 × **1**)  Prioritized genes from the MR analysis on MetaBrain eQTLs for brain-related outcomesZNF746MAST3MYNNKANSL1CD38HSD3B7SETD1ARAB29SCARB2PPP1R18HIST1H4KMICBFTCDNL1GPANK1FURINSF3B1MDKTHOC7CNTN4TAOK2PCCBATG13ASPHD1TMEM219DOC2APLEKHO1INO80EGNL3SNAP91TM6SF2KCTD13VPS45CACNA1IGATAD2AKMT2EZNF823PTPRUREREGLYCTKATP13A1CLCN3
Genes (39): G2E3, SLC12A5, ACE, PPM1F, KASH5, SLC39A13, IFITM1, APH1B, MPV17L2, MOBP, TSFM, SCFD1, TSPAN31, DCLK3, TSPAN14, IL7, TBX6, GNL3, IFITM3, PRSS36, ABCB9, EEF1AKMT3, RGS1, SCO2, CYP24A1, RNFT1, INPP5D, BTNL2, HSD3B7, ZNF668, AVIL, CR1, HAPLN4, TYMP, TRAF3, LMAN2L, NPEPPS, NEGR1, TTC34

Column: 41588_2023_Article_1300.nxml--Gene_1
Genes (41): GATAD2A, PLEKHO1, KCTD13, ASPHD1, MICB, H4C12, MDK, SETD1A, CNTN4, ZNF746, MAST3, SF3B1, KANSL1, CLCN3, RAB29, CACNA1I, PTPRU, RERE, GNL3, INO80E, GPANK1, TAOK2, TM6SF2, PPP1R18, GLYCTK, ATP13A1, DOC2A, THOC7, FTCDNL1, VPS45, KMT2E, SCARB2, FURIN, ATG13, PCCB, SNAP91, CD38, TMEM219, MYNN, ZNF823, HSD3B7
